Source: Rummagene, which extracts columns of genes from supplementary tables. Genes are given as human symbols even where the study used another organism, and not in the table's order.

Genes (20): FGFR3, NKAIN1, PLAUR, MTSS1, F13A1, SLC2A10, UBE2E2, PAX6, TLCD3B, PLCXD2, GNA15, TNFAIP8, PIPOX, ITGA7, CTSC, RNF149, EGFR, HEPACAM, CARMIL1, DYRK3
Column: vdab144.nxml--Variable
Caption: of the genes most frequently identified as having high Importance Scores is presented in **Table 1**  Most Frequently Identified Genes When Classifying Classical, Mesenchymal, and Proneural SubtypesNKAIN1UBE2E2F13A1RNF149PLAURTNFAIP8PIPOXCTSCSLC2A10MTSS1FAM57BLRRC16AGNA15EGFRFGFR3PLCXD2DYRK3PAX6HEPACAMITGA7

Paper: PMC8577514
